Paper: PMC7931766 (part 1 of 2)
Source: Rummagene, which extracts columns of genes from supplementary tables. Genes are given as human symbols even where the study used another organism, and not in the table's order.

Column: jitc-2020-001506supp002.xlsx-S1_Genesets-Symbol
Genes (2079): RAP2B, HELLS, CMPK2, TENT5C, CCL5, CMTR1, PMS1, FABP6, PARP12, KCNA3, SP3, MCOLN1, GPRIN3, STAT1, DNAH11, TBC1D13, ISY1, MBD6, BATF2, RIPK1, TMEM140, LOXL1, NSMCE3, SYNRG, ATXN1, IL1RAP, FNBP1, PLA2G7, PHC2, ANXA9, KLHL6, SLC17A4, JCHAIN, IL2RB, PRF1, CYP2J2, FRAT2, STIP1, EVI2B, CSGALNACT2, ST8SIA4, PPM1M, CXCR2, CASP10, HAUS1, PRMT2, IL15, INSIG2, LARGE2, SLC7A6, HAUS6, LAT, MAFB, CD276, BANP, MAP4K1, GADD45B, FMO4, CDAN1, MPEG1, ALG2, GRIN2A, EFTUD2, GJB2, CLN8, BST2, RASAL3, ATP13A5, SCO2, IFITM3, RTP4, APOL6, DNAJC19, SECTM1, TRIM2, GPR132, NUDT21, HNRNPR, SLC36A4, KPNB1, UHMK1, MAN2A1, CD7, DNAJC3, SF1, EIF1, NBN, LMX1B, MMP19, CD53, TAPBP, LIMS1, TNFAIP2, ILF2, SLC26A11, PRDM1, BAZ1A, MAP1LC3A, NFE2, TSEN15, LYST, ZC3HAV1, SLC23A1, TFRC, LEPROTL1, ANKRD28, PGM1, PPT1, KDM4B, ASIC1, DNAJB1, SMNDC1, GULP1, CAMK2N1, TREML1, MCM2, CCL17, PAPOLA, ALPK1, ADGRE2, ATRNL1, CHST7, SELP, CSF2RA, ZNFX1, GIMAP2, RPIA, CCR5, BACH1, VEGFA, HLA-DQA1, SFMBT2, ADAM17, RAC2, LILRB2, SFRP1, ABHD2, SCGN, IL22, TOP2A, N4BP2L1, SAMD3, NLRX1, CAPRIN2, SLC15A4, TOR3A, ANGPT1, SLC3A2, PTX3, SAR1B, OSBPL11, IFNA7, S1PR4, KCNJ2, MBD4, TK2, BTG1, GSN, ISG20L2, VPREB3, ANGPTL4, GMIP, RRM1, LATS2, CRYZ, YY1, MAPK13, KLF12, BMP8B, FPR3, IL12A, ARHGAP26, CENPH, CAPG, CD74, MAN1A1, ITGB7, COMMD2, MBOAT7, EGFL6, FBXO6, SLC7A11, CELF2, PFKFB4, CASP4, LRRC8C, AK4, CSN1S1, BCL2A1, YTHDC1, GTPBP3, IRF4, DPF1, SLC28A3, POU2AF1, OGFRL1, H2AZ1, NCF2, NCAM1, LDLRAP1, CATSPER1, RNF152, SLC38A10, KIF14, CYP1B1, CMTM8, CALY, BLOC1S6, GPR65, CTSL, PID1, SERPINI1, GLS, FLI1, SOCS1, SIT1, PRUNE2, CHI3L1, TMEM106B, PSME1, ANKRD42, NOP58, IFNA8, LRRFIP1, PRC1, SLC7A5, LGALS3BP, TSEN54, HMG20B, VPS37C, ABI1, ARHGAP18, FCRLA, CCNY, SPRED3, CCDC7, LYSET, MBNL2, COMMD10, LYSMD2, SERPINB7, CAV1, TPP1, BLNK, KLRC4, CPPED1, ATP6V1C1, PVALB, GSPT1, IFNA14, CD79A, IFITM1, CD244, CD3D, AGPS, COLGALT1, CREBRF, SCD5, TENT5A, PRLR, IFIT1, NTN1, PSMB10, PACC1, SOAT1, RAP1A, NAPB, TRA2A, RUBCNL, OSBPL8, CORO1C, ST6GALNAC4, HLA-G, TRERF1, SLC25A40, DOCK8, SLC35F5, DERL1, GZMH, SSR3, CCL22, IKZF2, SERPINB2, GNLY, SHMT1, KCNAB3, DENND2D, S100A12, FOS, LRRC61, CLEC2D, NIBAN3, SELL, SLC16A1, SMC2, LTA, LACC1, SYT11, EGFR, CD1E, ZZEF1, PIGR, CXCL3, LOXL2, CACNB1, SEC14L1, P2RY8, LAP3, PRAM1, HERC6, CSTA, SLC17A3, OAS1, SPOCK1, PVRIG, PNPLA8, TPX2, THSD7A, UBXN4, SMC4, SOCS5, MYO1F, PARP9, BRIP1, DUSP4, PIH1D1, ARRDC4, SLC15A3, GZMA, IL6, PTPRF, HILPDA, CNOT6L, RCBTB2, UBE2C, THRAP3, JUP, FAM124B, SLAMF8, MARK3, DPYD, DUSP5, SRSF2, LSP1, IRF3, LPCAT1, VSIG4, DERL3, HLA-A, CXCL1, GPC2, OSM, TNFAIP3, GOSR1, BUD23, TRIM26, BUB3, PTGDR, CLEC4E, ARL4C, ARHGAP15, PCLAF, TCF7, TIFA, SLC39A14, MAPKAP1, ZAP70, NFATC3, CHST2, LIMD2, SH2D2A, FSCN1, RARA, ADPGK, LPXN, SPCS2, TGFBI, HMGB1, EREG, EPB41L1, GLA, PTPN4, CDON, TCIRG1, IL9, IGSF6, CDC25B, PLXNA1, CBX5, S100A4, TKFC, RIPOR2, PI3, ALYREF, RALA, BCL11B, CD93, IGF2R, SPOCD1, C1R, CORO1A, ETV3, EZR, DDOST, WDR72, DISC1, RBM22, KMT2C, POGLUT1, IKBIP, ADD3, PAG1, ICOS, TNFRSF10C, DEF6, SYTL3, QRSL1, DENR, CCDC110, APOBEC3G, CERT1, KCNJ16, MOB3A, PLBD1, METTL21A, NR4A3, SKA2, LACTB, ASCC1, CDC50A, PTBP3, CABLES1, MAP3K7, CXCL13, NCF4, IFNA6, DUSP2, TOR1B, TMT1A, PECR, CCL8, ZNRF2, IFNA2, BLVRA, PILRA, CLIC5, CCL2, RNF213, PAM, RHBDD1, BCL2, ATAD5, SLC6A13, MPZL3, SOD2, KLF6, SYPL1, RAB10, AKNA, MTF1, CCRL2, AHNAK2, CCNB2, CLIC2, OBSL1, NRP2, TNC, SH2B2, HPSE, EDEM2, TANK, SNX11, IPMK, EVL, PRKCH, TRIM14, VNN2, BLK, L3MBTL4, CUL1, CD300A, ADM, TBL2, MAP3K4, IRF8, GBP2, AUTS2, MAZ, EGLN1, FAM171A1, RALB, CEP128, PTPN6, MYD88, PRKCQ, BTLA, RFX7, QSER1, SRC, TMC6, ARHGAP25, ZC3H7A, TMED7, OSBP, MMP9, MAPK9, NFIB, STAG2, WDR4, MECR, FCGR2A, RAP2C, CHST15, PLPP5, AP1S2, GIMAP7, IFI16, PTPN22, GIMAP1, PROK2, ACAP1, PLOD2, RIN3, SLC24A5, CDCA2, PDE4B, CLEC4A, FCMR, STAT3, CYP4F11, MREG, ESM1, CD34, NUP93, CENPU, TSPAN7, PMAIP1, ARHGAP9, FGL2, TMEM156, ATG12, RASD1, SLC25A37, SIAH2, SNX33, MB21D2, BHLHE41, SHKBP1, SLC31A2, BPGM, DCAF11, P4HA1, TXNDC11, SRPX, MSC, BNIP3L, BATF, JAK2, CAVIN1, EED, DDX3Y, SP140, SMCHD1, ZNF704, CSF3, OAZ2, MSRB1, ANKZF1, PPP1R2, LRP10, BLOC1S2, PISD, TTC28, FBN1, ANKRD13A, CD84, TRAF2, E2F7, CD300E, HK2, SPIB, DTNB, PDK1, VEGFC, IL1B, SELPLG, LMBRD1, FREM1, GJA1, FGF17, LAPTM5, EAF1, SPOPL, GRAMD1A, MBP, DTX3L, NCOR2, CSF3R, PGF, TXNIP, FUS, RASGRP1, EIF4E3, CXCR6, ARAP1, MOB1A, SSPN, EFHD2, MANSC1, CNOT10, CD37, PACSIN2, CA9, MCUB, TMC8, CDKN2D, CD8B, ELF1, KDM5D, RASSF5, TNFSF10, IFNGR1, OGFR, CAMTA2, INVS, GNS, XPO5, SRI, ATG5, IL1R2, TNFSF15, MAP3K8, IFNA21, IRF1, FAM13A, CXCL8, GALNT14, RBKS, EME1, GNB4, RRAGD, TMPO, TREM2, KLF10, ZNF395, PPP1R1A, ITM2B, USP15, PLPP4, REL, RHOG, USP3, B2M, SEC24A, STK10, MCM7, CD69, SUSD1, KBTBD8, NAGK, CD96, TTC9, TNFRSF13C, TTYH2, ATG16L2, IL13RA1, RASSF1, MVP, CHEK1, IL3RA, PSMA3, AQP9, MAL, RNLS, CASP1, MED23, RASGRP3, CEP170, HLA-DQB1, SIGLEC1, GPS2, GGNBP2, PA2G4, CCL4, TBX21, ELL2, SIKE1, EAF2, UQCRQ, INIP, NT5C3A, NAGPA, CD8A, TNFRSF18, TBK1, ARPC5L, IKBKB, RIPK2, FYB1, MPPED2, TAP1, CD55, TRAF1, LAMP3, CXCL5, CDH16, MYLK2, ATL3, FRAT1, SNX9, EIF2AK3, FANCD2, EHD4, ARL4A, DNAJC1, EOMES, UBD, NECTIN4, FGD3, CCNA2, SUOX, TYMP, EMP3, IFNA16, TIMP2, CTSC, CENPK, TREM1, WLS, RAB9A, FADD, SLC22A5, CASZ1, FLOT2, DDX3X, USP1, MAPK8, FTSJ1, IFIH1, CDK6, TCF3, GMFB, GRINA, RBPMS2, IFIT2, SLC7A7, KYNU, IVNS1ABP, CISH, SRP72, SPAG4, USP10, IGFL2, TALDO1, CPM, PTTG1, KLHL14, SPCS3, CANX, CKS2, TRAF3, LYN, PITPNA, TNIP3, TAP2, PRG2, FRMPD4, HLA-DPA1, FNDC3B, LITAF, MS4A1, VAMP5, ABR, CYRIA, MARCKS, UBE2D2, HAS2, IFNA4, FPR1, PPHLN1, ABCA1, PDIA4, FXYD5, ZNF367, MRTO4, NIBAN1, SULT1C4, RNF19B, MCL1, CERS6, NUSAP1, CD1A, RBMS1, CCR1, KLF11, NETO2, SSR1, PLEC, EIF5B, AURKA, KLHL17, GZMB, PLA2G4A, CPOX, LPCAT3, PDGFB, TRIM21, GRAP2, C1QA, PLD1, EPCAM, CEP152, EIF2AK2, CSF1, ZNF207, SAMHD1, INPP4B, TBKBP1, IL27RA, SPRED2, CCNYL1, CXCL11, RPS27L, SLC2A1, CLEC5A, SLC11A1, IL12B, SLC16A3, MAPK12, ZWINT, CARD11, PSMD11, SLAMF7, NFKBIB, TRIM25, ST3GAL5, RNASE6, FCRL5, TAOK1, ITGB8, STK40, TGFA, SMARCA2, TBL1XR1, TNFRSF9, VCPKMT, MOB1B, CYBA, IFNB1, INPP5B, PNOC, CD19, CFD, RGS19, CDC42, KBTBD2, TDP1, RORA, MTHFD2, NEU4, DNAH3, FCER1G, MX2, NDE1, UFM1, KCNK6, SYNCRIP, EIF5, TRAM2, RFLNB, NUP214, PIN1, IL17F, DPYSL4, AK8, NLRC5, TRAM1, IFI44L, HBEGF, GPR15, CYP2B6, MITD1, RELA, SP110, IFI44, CCN5, IL18BP, CFLAR, ETV6, MTDH, GLCE, IFNW1, RSAD2, CFB, PPM1F, PPFIA4, CCL20, CUBN, IER5, PAK2, ARRB2, QPCT, ZFYVE16, TM6SF1, RLN3, DPP4, OXNAD1, RGS18, UPK1A, JMJD1C, SP4, RBM39, ARHGAP22, ZNF462, RBCK1, ITGAL, ST3GAL1, NCOA3, MCCC2, FLNA, GNRH1, RASSF2, EMC4, HMOX1, CTDP1, SAMD9, CYLD, NAMPT, GTF2A1, ZNF843, CWF19L1, DOCK2, FPR2, TCF19, LILRA1, SMG1, ZC3H12C, TLR1, IL16, ASAP2, CD160, UBE2J1, DNAJC5B, NFXL1, GBP5, KDM5A, DHX58, CPNE5, ENO2, USF3, PRPF40A, KRI1, SRGAP2, MACROH2A1, TFPI2, PFKFB3, SMCR8, DTL, PIK3IP1, UBE2D1, MPC2, ITK, UBE2Z, MRPL18, NIP7, FAM53C, PAX5, MMP3, GBP4, PSTPIP1, HVCN1, PSMB9, IRF9, AHCYL1, LCP1, WAS, GRSF1, SPI1, ABCC1, C1D, TMEM33, PPP4R3A, NSMAF, GPATCH2L, IL2RA, GZMM, KIR3DL1, DNAJC14, MMP14, CD164, FCGR3B, PLXDC2, NCR3, NT5DC1, ANKRD13D, LIF, RASA2, CD1D, MX1, ALDOC, PLAU, TGFB1, HMGB2, PTP4A2, CCAR1, ITPKB, HSPA13, TMEM154, GZMK, IER3, BBS10, TMEM64, ASAP1, CAMK4, RAB8B, VMP1, MMP12, PSMB2, POLR1B, LY6E, FLVCR2, CSF1R, DDX21, CD48, CHORDC1, TLR4, UBE2F, PSMA2, PRSS1, COTL1, EIF4EBP1, SLC22A8, DZIP3, MTHFD1L, LY75, PIM1, INHBA, LPCAT2, CCL13, CCL3, AKT1S1, TYMS, PLEKHO1, PTPRCAP, CD1B, ATP2B1, ADGRG5, CTLA4, CD40, PTPN7, LDLR, FAS, ADAM8, PTAFR, FRK, SAP30BP, RBPJ, ABL2, SNX2, CXCL9, VCAN, ZNF101, H2AX, MLEC, RFC4, TNFRSF19, GPR174, PAICS, TPRG1, IFI27, IGFBP3, CTSS, CYTH1, DKK2, RNF149, TMEM68, IGFBP5, KRT15, RACGAP1, VAMP8, CYTH4, SLC5A1, RELB, TMEM139, PICALM, ITGA4, CAP1, MAPK14, PLEKHA1, CILP, ATP6V1A, CKAP4, RAB37, CD80, ISG20, SASH3, GTPBP4, SEMA5B, CLC, NDRG1, GFRA1, MGST2, HAUS5, FEN1, SMAD5, NIPBL, ABTB1, DDX41, MEGF9, CREB1, CDC5L, BTN3A3, GNA15, CRLF2, CR1L, CBX3, RRM2, RASGRP4, SLC5A12, NKG7, ICAM3, LAT2, TRAT1, CHUK, DCAF15, JAML, GJB6, ACADL, DTX3, AMPD1, MIF4GD, BHLHE40, ZCCHC2, UGT2B7, LOX, CYSLTR1, TUT7, GLRX, RBM3, CP, CCL19, BATF3, INPP5D, NADK, GAS2L3, HLX, RELT, PARVG, ZNF467, CD83, HELZ2, RAPGEF1, HNRNPC, NFKBID, TRMT6, DAPP1, ZBED2, NCK1, FCRL2, TM2D2, RNASE4, SEMA4D, SLCO3A1, CD46, FDX1, NECTIN2, ERN1, NXPE3, MEFV, B3GNT4, SARAF, FCER1A, SLC49A4, TMED9, NUMB, EPC1, GSAP, GPR84, IRF7, RBL2, SART3, ADCY7, LHFPL2, SLC25A16, MANEA, AKR1C3, FGR, HNRNPD, RIGI, TNFAIP6, KRT23, THEMIS, MELK, EDEM3, RPN1, NLRP12, MGAT2, CD52, MS4A14, CDKN1A, SLC6A6, CDH17, GLIPR1, FCRL3, SAMSN1, THBS1, TNFRSF1B, ZMAT3, MBD2, LRP2, C2, NOL3, PNPT1, SLC2A6, SNX20, CBR3, IFRD1, EIF5A, PPBP, SRRM2, CD38, SDF2L1, SUN2, YPEL5, MKI67, IFNAR2, DHX36, ELF4, CTBS, CD2, RBPMS, DOCK5, FN1, ANKRD44, NOD1, AFTPH, SERPING1, TSEN34, HLA-DMA, NPC1, DENND4C, TRIM69, ZNF292, EYA1, CALD1, KLRC3, PTPRJ, TMEM71, IFITM2, SCAF11, OSBPL10, SLC9A9, CREB5, DPH3, SLC7A1, NAGA, HSPA6, CASP7, TIGIT, KLHDC2, RALGPS2, DCUN1D1, CTSW, G6PD, KDM6B, MAPK10, PECAM1, C2CD3, TIMM44, FERMT3, FAM50B, ALDH6A1, P2RY14, TRPV2, FBXO5, CATSPERG, NABP1, PFKP, NUP58, CPVL, TRAF3IP3, CCL1, CX3CR1, LYSMD3, SERPINB9, CYTIP, RASSF4, YME1L1, BMP1, ARL8B, LILRB4, SETD9, BANK1, MTFR2, CIITA, GLT1D1, PIAS1, TDRP, KATNBL1, DIP2A, WTAP, FZR1, TFEC, CD47, TTC1, HMMR, PASK, ARID5B, AP2S1, WDFY1, MRPS10, ECEL1, NSD2, IL19, PIK3CG, TLR8, ZNF746, IFI35, TRIM5, PDXK, TXNRD1, PRKX, PENK, ALOX15, IRF5, PRRG4, RBM17, EXOSC3, FRRS1, GPX8, RILPL2, CXCL2, DOCK10, FCRL1, UMOD, HACL2, MYLIP, EBI3, ANP32E, PTEN, TNFSF8, AMPD2, RFTN1, CYP1A1, STON1, DEDD2, LTB4R, MYH9, KIF2C, GLYAT, JAK1, UBE2L6, ENPP5, EGLN3, DCAF13, NEK6, HLA-DOB, TMEM138, TMEM209, B4GALT3, CLEC7A, HCFC1R1, SH2B3, NUS1, LAMTOR5, CEP78, YPEL1, HK3, TLE3, INCENP, STK38, ADAM12, VLDLR, OTUD1, MTPAP, SLC16A6, NQO1, IFNE, NAA25, SCIN, USP16, RIOK1, P4HB, NMI, CRAMP1, MAPK11, NSD3, TNFSF13B, CDCA5, ASPM, FEZ2, TMEM88, UNC13D, DUT, CAB39, GFI1, FYN, ANP32A, PLLP, HOXB2, SNAP23, PLEKHB2, BOD1L1, PHF19, PCNA, NFATC1, PATL1, C5AR1, CXCL10, MCTP2, CSRP2, HLA-DRB1, TRIB1, GAS7, PLAUR, CD3E, BTD, IL36G, UBN1, PDCD1LG2, CFH, GPR68, CCT2, RESF1, CSK, CLIC3, DSE, TRIM59, PDE7B, MS4A6A, QSOX1, MFSD1, CASP3, ST6GALNAC2, SCGB1A1, PRRC2C, ACAP2, RGL4, KRT19, ACP5, M6PR, SPSB1, RASSF3, STAP1, LTBP1, ASXL1, YWHAB, NIFK, S100A9, ITGB2, MEF2A, PREX1, IL18RAP, TXNDC2, SLC38A6, DEPDC1, SSH2, DKC1, OAS3, SLAMF1, KCTD20, PLCG2, GFPT2, SOS1, ATP6V0D2, RAB30, ZNF620, LYAR, ISOC1, TNF, LAG3, SPPL2A, P2RY13, DPEP2, DDHD1, CEP19, CXCR4, NPTX2, ALG5, UBE2G1, NFAM1, CHST12, NKTR, CXCL6, MXI1, TBC1D10C, NCKAP1L, TNFAIP8, IL23A, CD82, KIF2A, PADI2, SLC27A3, NCEH1, ITGAM, SSBP4, WHAMM, STXBP2, LILRB1, NMT1, CSF2, FCGR3A, ARL2, ENO1, MS4A7, LCP2, NKX2-5, PTGER2, PRR11, ZNRF1, ACSF3, ARHGAP24, ZEB2, GCNT4, SEL1L3, DIO1, LAMP1, JUN, PGAP1, GIMAP4, USO1, DHX33, RHOH, PDLIM2, STING1, ZC3H15, CCDC50, BTBD3, CST7, OSTM1, CCND2, ACTR3, OAS2, CFP, ADAM19, SRSF1, ISG15, PNP, LRRN3, SLFN5, CD274, RPA3, PTPN1, TNFRSF4, PRKN, CDC42SE2, GBE1, TLR2, XAF1, TAF1D, SLC44A1, SHROOM3, P2RX7, KLRD1, FASLG, CD3G, CCR7, PROCR, SLC25A28, CCL7, RIT1, ICAM2, GADD45A, RUNX3, BCL6, MAFF, TLR10, P2RX5, ZP3, SLC31A1, CYRIB, CMTM2, STAT5A, CCR3, JAK3, IDS, STT3A, ERBB4, TBL1X, SACK1B, TBC1D4, MAF, GBP1, PPARGC1A, MBNL1, GCA, BCL11A, PRPF38B, NDFIP2, PML, BCL2L11, CCL24, MCM5, PELI1, KNG1, IL4I1, CDV3, MCM10, EHBP1L1, DUSP6, ZNF267, ADA2, HIF1A, SPRED1, POFUT4, AGO2, MYBL1, NCOA7, CD58, IKBKE, BEST1, AKAP13, PHGDH, ARHGEF40, OTUD5, RIF1, HSP90B1, UCP3, IL7R, MIS18BP1, LPAR6, TTC39B, OASL, HNRNPLL, P2RY10, PGD, YY2, RNASE2, RNASET2, LST1, MYO1G, NPL, DCSTAMP, EPDR1, TCTN2, PTGR1, ZNF217, PLXNC1, EMC7, PARP8, ITFG1, GNAS, BTN3A2, TRIM38, GLIPR2, PRICKLE1, TCL1A, AKIRIN1, DDX17, DCTN5, PTPRC, CAVIN2, KDR, GPR171, CCDC88B, ALOX5, MAVS, NAV1, MCOLN2, ENTPD1, IFI30, NRP1, IL32, ARPC5, STK39, PIM2, PPIF, AIFM2, DKK3, PTGS2, NUB1, SORCS3, PRELID3A, MAP7D2, PLSCR1, CDC42SE1, FOXN2, SKAP2, CD79B, SH3GL3, SYNE2, KLRG1, TACC2, ATP5PB, HIPK2, LY96, BLOC1S4, TREX2, CASP8, SLC2A9, TGOLN2, TENT2, TMEM167A, F2RL1, GPATCH4, TARDBP, WARS1, MZB1, RUNX2, SH2D1A, R3HDM4, ABTB2, NUF2, RDX, SYK, DNAJB14, IKBKG, NRBF2, TAF4B, CDK1, RNF13, MAP3K1, TMEM14C, BACH2, DAB2IP, IGFLR1, IFNG, IL21R, SLC12A1, CSF2RB, TNIP1, IKZF1, STK17A, IL10RA, TNFRSF17, SEC62, RYBP, CDT1, EIF2S3, SGO2, VCAM1, CTSZ, FIGNL1, BID, IFNK, NAA50, CTSB, PIP4K2A, AIM2, SP100, NECAP2, SLCO5A1, DSC2, HIPK1, HERPUD2, STX3, PLCL1, GPR18, LFNG, MFSD12, SMAP2, CD27, HLA-C, SLC11A2, GPR27, ATE1, CCDC167, MNDA, FCGR2B, GRB2, RRP1B, RPS6KA6, HAS1, FKBP11, WSB1, CSNK1G1, ERO1A, IL4R, G2E3, ACER3, PXN, IFNA5, SUPT16H, CDA, PLCB3, MFNG, RNF141, STAT4, ZDHHC18, GPRC5D, DNMT1, DDX60, PTPRO, APBB1IP, NTRK1, DENND1B, DGKA, GMPPB, KLRF1, NOSTRIN, DYNC1H1, IL24, CD6, TGFBR1, FAM162A, GYS1, SLC45A4, SFXN3, CD44, CRLF3, NR3C1, ZBP1, RICTOR, HADHB, CRTAM, PTPRE, NFKB1, AZI2, TAGAP, TRAF6, HSD11B2, C3, XPO6, IFIT3, FAM117B, GCH1, RNF24, CYBB, TMEM45A, NLRC3, E2F8, MED30, SCFD1, IL1A, SOCS3, XCL1, FCAR, SPATS2, GNG2, TRAFD1, RAB11FIP1, ADAMDEC1, SLC66A3, MAD2L1, CREG1, RASGRP2, UPP1, RRAGC, MTUS1, CXCR5, MVB12A, HERC5, UCP2, LTB, PACRG, DDX39A, PITX2, ETFBKMT, GPR183, SWAP70, SERBP1, UNC93B1, SH3BP5, KIAA0930, YPEL3, CDK5RAP2, NFKBIA, STAT2, BMAL2, DRC8, GSDME, LEF1, LCK, WDR1, AIF1, MSN, SLPI, TMT1B, CD86, PPP1R3C, ATG7, GPANK1, PROS1, ERI1, LRFN1, CD14, ARL6IP6, SGPP2, NUP153, ACAT2, RAP1GAP, SESN1, ERC1, SCNN1B, C1RL, JAM3, IQGAP1, ACTR2, UBE2T, P4HA2, STX11, LY9, SIM1, MIS18A, SRXN1, NOTCH4, PHACTR1, PCED1B, TMIGD2, MXD1, RBBP4, TRADD, YEATS2, HCST, CNP, NIN, FFAR2, ZRSR2, CBL, ARF6, RAPGEF6, BLTP3A, CLEC2B, KLRB1, PSMB8, CITED2, DDX60L, PTPN2, PRDM2, BRD2, NUP62, CD247, IRAK2, CNIH2, FBH1, UBA7, SLC37A4, MCMBP, WNT10A, EFNA3, CMKLR1, GBP6, PNO1, RNF125, NPTN, SFR1, LZTFL1, HLA-E, SFRP2, TSC22D3, SOSTDC1, ITPRIPL2, IFNA10, C1QBP, HLA-B, ECI2, CLEC10A, IL2RG, RNF166, CBLB, FCN1, AMPD3, A1CF, FGA, NINJ1, ADAR, HCLS1, IL1RN, STK17B, OLFML2A, ICAM1, MT2A, IL15RA, FATE1, EVI2A, PLEK, MCM6, CFAP45, ATM, BPTF, PI4K2A, PATL2, ASF1B, SAMD9L, PFKFB2, DEFA4, ATAD2, FAM20A, CCNB1, UNC119B, GMPR, CLMP, IDO1, MOV10, PARP14, KRAS, RGS1, RAB36, PPP1R18, TOX3, STC1, CTSD, CMC1, SSH1, HS3ST3B1, PIK3R5, COP1, THEMIS2, ITGAX, CAMK2D, IFI6, EFHD1, ADAMTSL1, EPSTI1, VASP, PRAG1, MAP7, METTL9, CAMP, RCSD1, BIN2, CD5, PIK3CD, SLA, CHL1, IRF2, DERA, EMILIN2, FMNL1, BIRC3, CD1C, NGLY1, WNT5A, HCK, PDIA5, VWCE, ZBTB1, H3C8, S1PR5, WIPF1, SMC1A, PRXL2A, GM2A, IL17RA, PLIN2, C1S, PGK1, SENP2, NRIP3, EPB41, RABGAP1L, POLE3, SUB1, FOXC2, IRAG2, JMJD8, DNMT3A, PPM1G, IL7, TXNDC15, ZFP36L2, STK4, AIG1, CDH1, IL6R, CXCR1, CASP2, RNF31, OGA, RAB24, KCTD12, ANG, RASAL2, DYRK2, ATP6V0A4, CAMK1D, RBM47, DNTTIP2, RERE, FGFBP2, STAB1, NPNT, ATP13A3, H6PD, MMP1, MEX3C, NLRP7, TDRD7, UGCG

Column: jitc-2020-001506supp002.xlsx-S3_311baseline-Symbol
Genes (285): MOAP1, THNSL1, FXYD5, NPNT, PIM1, BMP5, TCP11, ADAMTS6, DOK2, EVI2B, TNFAIP1, ZMYM4, C5AR2, LCLAT1, ZNF215, APOBEC3H, IQCN, MAN2A1, ITPRIPL1, PLEK, MUTYH, PBX4, IL15RA, DKK2, SYTL4, HECTD1, DAB2IP, PSTPIP1, MYO1F, IRS4, LSM10, GOLGA6L7, IGFL2, TIMM17B, GFI1B, REG1B, PARD3, TCAIM, HSH2D, GADD45B, CLMP, SEC22A, SERINC4, TOMM20, ZAP70, ZNF704, SLC35G6, CEACAM3, AURKB, KCNA10, PRAM1, SRMS, MIIP, BATF, MTPAP, GFM2, RNF175, ZNF512, LIPT2, FMNL1, CCDC22, COQ7, ZKSCAN1, MICB, LILRB5, LIN7C, RALGDS, MMP3, WNT5B, GLCE, TMEM132A, E2F4, ARHGEF19, ASGR2, WAS, RAC2, RABGAP1L, CFD, GALNT14, LRPPRC, SPATA31D1, PLPP4, CDC34, LARS1, TRAPPC1, MRPL40, MRPS27, IL1R2, CCDC110, CRYAA, TMEM196, ARHGAP9, PVRIG, CABLES1, GZMB, NFIB, TDRP, DBNL, KRTAP10-1, LTB, TTC33, CSRNP1, PLEKHA1, CD3E, MTUS1, CD7, LILRA4, SSTR4, FLT3LG, NANOS3, NAPEPLD, AFG3L2, MYO1G, FBXO6, DENND3, EIF4EBP2, EIF1AX, GBP5, OSBP2, MYO9B, ERLIN2, EGFL6, TCEAL5, PEX19, RTKN2, MIEF1, EVC, RTL1, ZNF12, TMEM117, ZSWIM1, ZNF101, FAM117B, OR56A1, TBC1D10C, SCGB1A1, CEP128, CYTH1, KCNAB2, PLEKHM2, FBXO3, DCTN5, SCAMP1, USP53, RBPMS2, HAS2, STON1, ZNF791, METRNL, BHLHE22, TRPT1, BTBD3, PRXL2A, KCNA6, MUC6, MSLN, SAMM50, CIDEC, TXNDC2, NEMP2, GALR3, SP9, FBXL20, DLG3, TMEM190, TACC2, TMEM86B, UNC119B, NKG7, CMKLR2, EHBP1L1, CD300E, TSPAN16, EFHD2, DOK1, PTPRF, IL1A, TKTL1, DRAP1, BTD, ZHX2, SCAPER, BIN2, SP140, WWTR1, C2CD4C, SAT1, CYTH4, TAGAP, ETFBKMT, AIM2, TTC28, KCND2, OTOS, FRK, KRTAP10-3, TBL1XR1, FAM20A, QRFP, AGER, CILP, PEX12, RNF152, DNAJC19, KIF26B, TJP2, PPP2R2C, CTSW, ARHGAP5, VAPB, PLEKHO1, GDF10, PTK2B, MBLAC1, ERMP1, SH3BP1, KLHL24, ASCC1, H3C8, GJB6, ROS1, SAMSN1, GPBAR1, PALS1, RBPMS, ZNRF3, GALK2, DZIP3, E2F7, APP, UQCRB, CLEC4G, TWIST2, VASP, KIFC1, WASL, ABCB11, EPB41L1, PLLP, SPI1, MSX2, KCNN4, IKBKE, IRF1, AP3M2, MSH3, RPL22, ZNF260, ZNF462, PENK, SIX3, ANKRD13D, IFT38, HSDL2, SMAD5, CATSPER1, ANKRD9, TROAP, SLC24A5, RPRD2, GBP2, FCRL3, TPRG1L, TAS2R31, SLFN11, CLEC2B, FAM163B, MCUB, CTSZ, SLC25A3, ZNF414, A1BG, SPRN, COX15, MSGN1, FGD4, GFPT2, ABI2, REG3A, CD82, ADGRG3, USP15, ELF4, RESF1, S100A11

Column: jitc-2020-001506supp002.xlsx-S4_Ascierto-Symbol
Genes (195): NKX2-5, CALY, FMO4, KLF11, MPC2, KIAA0930, TTC1, MAZ, GAS7, DERA, ZNF843, NTRK1, FZR1, CYP4F11, LMBRD1, SAR1B, E2F8, ABR, LPCAT3, NAPB, CCDC7, ASAP2, LIMD2, PECR, CAPRIN2, NEU4, SPRED3, MAP1LC3A, UCP3, SAP30BP, FRMPD4, MCCC2, MBNL2, MS4A14, GSAP, UBE2D2, PLEC, TRIM2, PLCB3, SUOX, GPC2, TMEM139, EPB41, PRELID3A, CSN1S1, INVS, MARK3, JMJD8, SERPINI1, HADHB, RNLS, DTX3, TXNIP, SHMT1, LMX1B, JAK1, CTDP1, SLC23A1, SETD9, LTBP1, CFAP45, KCNJ16, RASSF1, JUP, NAA50, KRI1, BMP1, LSP1, ASCC1, GFRA1, DRC8, ITM2B, UNC13D, C2CD3, CNIH2, SLC22A5, TMT1A, MRPL18, ERC1, GALNT14, DCTN5, SPSB1, RAB36, KCNAB3, DKK3, NSD2, TMEM14C, ATAD5, PITX2, PACSIN2, AIG1, RBM3, TREML1, DCAF11, DPP4, CREB5, NQO1, SLC35F5, SESN1, TMEM106B, DNMT3A, PRUNE2, RBKS, ANKRD42, SYPL1, CCDC50, MAL, TBL2, AFTPH, MAP7, CD46, TIMM44, PLAUR, SLC7A6, TTC9, CAMK2D, BACH2, MYLK2, TNFRSF19, NPTN, CDAN1, LAMTOR5, CRYZ, CACNB1, IL18BP, CPM, UQCRQ, FAM124B, RERE, PTGR1, DISC1, ACSF3, YTHDC1, ZZEF1, ECI2, F2RL1, WDR4, YY2, PDLIM2, ATP5PB, FAM50B, SLC2A9, DCAF15, FTSJ1, FATE1, EPDR1, GOSR1, KLHL17, PPM1G, CAMTA2, CCL3, EMC4, DUT, ASIC1, SENP2, AHCYL1, TREX2, OSBP, DPF1, SSBP4, SP3, ADD3, GADD45A, LYSMD3, FGF17, ITFG1, PRXL2A, CAVIN2, ENPP5, GLCE, EMC7, SLCO3A1, CLIC5, ATE1, IL1RAP, PIH1D1, ANKRD13D, KLHDC2, NT5DC1, IL11RA, COMMD10, ARHGAP24, HOXB2, MGST2, SLC37A4, PROS1, PTPN1, NTN1, SOCS5, CRAMP1, NFATC1, RBM47, AKR1C3, MECR, KDM6B

Column: jitc-2020-001506supp002.xlsx-S5_779Day28-Symbol
Genes (746): RSAD2, CTSB, KRTAP20-3, ZC3HAV1L, DLG3, PTGDR, RPS6KA1, CSF3R, YAP1, LAT2, VSTM1, NAGPA, TRAT1, HSPD1, LPAR5, FASLG, MICAL1, LILRB2, IRF2, CTSZ, PKP4, PIKFYVE, SRP19, SEMA6A, DDR1, ARHGAP25, CD3G, IRX6, SLC15A3, SOX9, PEG10, GZMA, CCR4, DNM1, ARHGAP4, AP4B1, CLEC2D, NEO1, RIPK3, CBFB, MTF2, EPB41L1, PTPN2, ITK, PDE6G, SNAI3, LIN37, BHMT2, DAPP1, APOBEC3H, FUCA1, RASGRP4, SEH1L, RASEF, GMIP, RENBP, HSPA1B, PRPF38B, LPXN, SEPTIN1, CARD9, NOP16, LILRB5, HLCS, LIMD2, GIMAP1, VAV1, ID4, ZFYVE9, PTTG2, DOK1, RUBCNL, DUSP2, BATF, ZKSCAN1, CST7, GYPC, PPP6R1, PPP1R18, SLF1, SIPA1, CD69, PATJ, LRRC25, NUCKS1, SOX6, ACAT1, AFG3L2, RALGDS, BMPR1A, FYB1, LRPPRC, EMB, NIN, PYCARD, DPEP2, CEP128, ENTREP3, PTPRCAP, POC5, TUT7, TMEM9, LIPN, NCKAP1, RELT, MOB3B, GNA15, PVRIG, PPM1M, ATP1B1, FOSB, LRP6, TBX21, CD7, CHORDC1, HSPB8, GZMH, CD86, GMFG, FNBP1L, SLA, FRK, MYO1C, ZHX2, PBX4, CCR5, FAM117A, RAB11FIP5, JUNB, NXF1, JAK3, GLIS3, TRPV2, LTC4S, C2CD3, RABGAP1L, CCDC88C, CCL8, AKR1C1, LCP2, NCF4, FAM78A, MAP3K21, CASP1, FERMT3, NLRP7, ZGPAT, TIA1, TESPA1, ABHD3, PAICS, SFTPC, BCL11B, ZDHHC18, CD3E, INSYN2B, CCNL2, TMEM156, PAK4, MGST3, DHX58, GPX1, C3AR1, SMAP1, CD6, DAG1, SLC25A23, ATP2A3, SHISAL2A, SAMD3, ABCD2, SHKBP1, EVI2A, BTK, NPL, CYTH1, OASL, LILRB4, BICC1, CLEC10A, AKR1C2, AGO4, CREBZF, EMC1, ATP1A1, STK4, TACC2, RNF128, GZMB, NKG7, PLCB2, VRK1, PLAUR, ZFP57, PANK1, EGR2, PTGER4, TOR1AIP2, TUFT1, USP51, IFT22, GALC, CMTM4, MYO9B, GZMM, PREX1, MED30, GFI1, ADAM8, TNFAIP1, PLXNC1, C5AR1, ZNF276, DRAM2, CTLA4, HSD11B2, ZBTB44, C1QB, JAKMIP1, ZBED2, PPP1R16B, CTC1, ZBP1, THAP7, SH2D2A, EFHD2, DENND3, APOBEC3G, CARD8, MARVELD2, TMEM86A, TOM1L1, CXCL17, AGAP1, PAX2, SDS, RAB40B, LCLAT1, HNF1B, TYROBP, GZMK, IKZF1, PRKAA2, CDC42SE1, ENTPD4, PHYHIPL, NAPEPLD, CD2, CEP85L, KIAA1671, CCL5, HCK, MX2, IL10RA, TBC1D10C, SPI1, AIM2, SMAP2, TLDC2, SASH3, SMIM43, TFPT, U2AF1L4, FMNL1, CD244, PRSS33, ADORA3, TSPAN12, ARHGAP15, NDRG1, KLHDC7B, PGRMC1, FOXK1, USF1, NTNG2, MAP3K8, ARHGAP30, PLEKHM2, ZNF394, RASSF5, PARP8, TNFSF8, MAFB, FAT1, TRIM21, SDC4, GPRIN3, DSG2, SLAMF6, ZNF18, PDE9A, NOP10, RCSD1, TBK1, ICAM3, CLEC2B, SDC3, DDHD1, TENT2, XYLB, LGALS9, IFNG, GBP2, HSP90AB1, WIPF1, SAT1, ADCY9, CAPRIN2, AMOT, SENP7, ANO2, GIMAP7, ASCL2, TULP3, EPSTI1, PIK3R5, PIAS1, TNFSF13B, LARS1, PHF11, KLRG1, SP100, MDH2, CTSW, DOCK2, HSPBAP1, PGS1, ARID5A, RASAL3, CCM2, CD96, ASB14, MTA2, ODF2L, PITHD1, RGS1, CCT7, RHOG, NKTR, EPB41L5, CLEC4D, PTPN6, INSR, ABI1, RGS19, MCCC2, TRAF1, FOS, IRF9, SAMSN1, MAN2B1, APOOL, HGD, INPP5D, ESYT2, GIMAP2, MICB, SIRAL2, ZNF101, ZNF267, LPCAT2, LCK, CTNNA1, ISG20, FTO, DPYD, ATP8B4, KLF11, KDM5B, PPFIBP1, SLCO2B1, SGMS2, IPO4, ZNRF3, TWF2, PKD2L1, PLEKHO2, E2F4, ARHGAP9, BMF, SLC25A13, TLR6, JADE3, RPTN, THEMIS2, KCTD5, CLK1, TEAD1, SH3KBP1, DDAH1, TAB2, EPDR1, SSH1, SACK1H, ARHGEF5, COQ2, GALNT14, GNAI1, INSL3, PFN2, SNX20, FLAD1, CCL4, CRTAM, WSB1, HLA-E, CCL3, GPC2, SAMD9L, EFHD1, EPCAM, CH25H, SNX18, GIMAP4, PCDHB14, NLRC5, PTK2B, SIT1, LAIR1, PPP2R3C, FN3K, BRICD5, GFPT1, RASGRP2, CD38, DGKA, HS3ST2, PTPN22, NABP1, EOMES, LRRC47, CCL23, AGTPBP1, LIG4, IRF1, PCCB, MAP4K1, GNG12, CEBPA, STAT4, SIRPG, ASS1, PTPRC, DOK2, IRAK4, IL2RA, HOXC10, TTC28, NADK, HCLS1, WWC1, CYRIB, SH2D1A, PZP, PARD3, OTUD7B, MYO5A, ZFP36, VCF1, JSRP1, CCNL1, UBALD2, AP1B1, PARVG, ISG15, FIP1L1, EARS2, MET, ZNF335, PSTPIP1, MGST1, TOMM20, PLEKHO1, TOX, SYPL1, BRPF1, TBX20, ZC3H12D, RAC2, TRPT1, PDE3B, NOD2, CELSR2, ZAP70, NF1, EGFR, XPNPEP3, KAT2B, RASA2, LAPTM4B, FCRL6, RALA, EHBP1L1, LRFN1, CYLD, APP, CD3D, GPAM, SYDE2, ZNF462, CCR1, LIN7C, PATL2, UBASH3A, MAL2, TIGIT, SLA2, CCDC6, DLG5, ZNRF1, RAB17, BASP1, KLHL11, BMP2K, DDX60L, RHPN2, LYST, GRB2, EIF1AX, TRIM22, FHIP1A, CYTIP, ACAP1, CD8B, GLIPR2, TNFRSF14, TTC24, RBM46, NLRP1, C3, NRROS, PTPRF, FLACC1, WWTR1, CD300LF, KBTBD8, KCNAB2, RESF1, CD27, CMKLR1, DPCD, H2BC17, VEZF1, ITGB7, KPNA6, LRCH3, ADA, ELOVL7, SRGAP1, RGL4, UMPS, PLA2G15, FCGR2A, IMPDH1, DOCK10, ITGB8, TIPE2, ZYG11B, COBLL1, IER2, SCLT1, TJP2, CD200R1, ADGRA3, TM6SF1, INPP4A, SH3BP1, FKBP9, KCNJ10, DPY19L4, RAB27A, PIK3CD, ITGA4, CD33, SELPLG, STXBP4, VAPB, SIGLEC9, OXNAD1, RNASEH2B, NSMAF, NRBF2, GLIPR1L1, AP1S2, IL10, CDC42EP4, NDEL1, PPP1R9A, CNOT10, RNPC3, TBL1XR1, EIF4EBP2, HCST, MFSD2B, CMPK2, KLHL2, WAS, CRYAB, CAP2, IFT38, CARD16, VAMP1, MFNG, PYHIN1, C1QC, THEMIS, KCNA3, DEF6, LSM10, TAOK3, TBC1D2, ADAM28, AKNA, PDCD1LG2, LY9, STX11, DNMBP, WASL, IFFO1, GPR65, FAM149A, SFTPA1, SPTBN1, MIS18BP1, CHST12, PPP1R2C, NCOR2, CBX5, MEFV, NELL2, IL15, DENND2D, TP53INP2, CCNA1, FBXO17, PTPN3, AGER, TAGAP, CD84, PPARGC1A, CCDC18, CXCR6, CXCR3, POLD2, FCGRT, RHD, CYTH4, KLHL6, ZNF664, GPR82, STK10, C1QA, RAP1A, BNIP2, EVI2B, TMC8, GPR171, GBP5, BIN2, FCAR, IL16, TMEM154, DMXL2, SIGLEC8, USP15, BAZ1A, CMTM7, MSR1, CLASRP, GEMIN5, CD8A, NCS1, IKZF3, MSL3, TLR4, PARP15, ARL11, PCYOX1, TRIM69, CD68, TRAF3IP3, ZMYND15, PLA2G2D, FARP1, RNF166, UBFD1, GPSM3, PIK3CG, TRIM2, SRBD1, CLEC7A, RASSF1, ATP5F1B, CD28, AIF1, MCOLN1, CORO1A, CDON, THNSL1, TNFAIP2, CBFA2T3, RNF103, MID1, PTK2, ARHGAP5, MS4A14, CAB39, MYO1F, PDE4B, CHRNE, FGFR1OP2, ZBTB10, LY96, COA3, DOK3, SPTA1, SRGN, MAP3K15, TLR9, IGF1R, MCL1, TMEM245, CCRL2, MKNK1, SLFN14, MIGA1, FZD1, TRAP1, ASCC1, FOXG1, BRSK1, DTHD1, CSK, TRANK1, SFTPA2, GPR174, PPP3CC, PTPN7, ZNF831, GSPT2, BRINP3, DAPK2, GRAP2, PRF1, PGAP4, FXYD5
